Paper: PMC9482747
Gene lists read by software from the paper's tables and supplementary files (Rummagene). Names were converted to human gene symbols, whatever the organism studied; row order is not kept.

Column: 12890_2022_2154_MOESM4_ESM.xlsx-sheet1-Unnamed_1
Caption: Altogether, 67 somatic mutations in **4**  Additional file 4. Mutation Content Detected in this Study
Genes (27): CIC, RB1, ABL1, FZR1, TSC2, IRF4, TSHZ3, PIK3CA, ATM, JAK1, MSH6, CARD11, AXIN1, VEZF1, NCOR1, GNAQ, NF1, KMT2C, ARID1B, FGF4, IDH2, NOTCH2, PTEN, AKT1, RNF43, H3-3A, RUNX1

Column: 12890_2022_2154_MOESM1_ESM.docx-0-ABL1
Caption: Briefly, targeted genes were enriched using a biotinylated capture probe (MyGenostics, Baltimore, MD, USA) [2**1**]  Additional file 1. Target genes in the 301 tumor-driver genes panel used in this study
Genes (290): FLT3, H3-3B, H3C7, E2F3, JAK1, KIT, MET, RPL22, RNF43, DERL3, GNA11, H3-5, VEZF1, FGF6, LRRK2, CDKN2A, LMO1, BCORL1, CCNE1, ARID2, EGR3, ARID5B, MYD88, H2BC5, CYLD, SLTM, ALK, H3C11, MED12, NPRL2, CASP8, ATM, FGF14, KLHL6, PHF6, DOT1L, RAD51, ANTXR1, NPM1, CARD11, TPMT, MAP2K1, JAK2, XPO1, ZNF217, H3C12, FGF4, B2M, TAF1, FBXW7, EP300, IDH1, FANCE, GATA2, PDGFRA, BLM, H3C10, TSC2, IRF3, CD79B, TP53, SIN3A, IL7R, MUTYH, MLH1, WT1, FGFR2, ARID1B, TSHZ3, H3C6, H3-3A, HNF1A, BRIP1, AR, SMC1A, PRX, GNAQ, TET2, IKZF1, CDKN2C, LRRFIP2, MYC, ELF3, ARID1A, AURKA, F2, PDPK1, CDKN1B, EZH2, FGFR3, NCOR1, MPL, NAV3, NF2, TRAF7, H3C2, NRAS, RB1, PCBP1, CREBBP, KDR, FLT4, EPPK1, VEGFA, KAT6A, KLF4, PAX5, EIF4A2, CDH1, TLR4, KMT2C, BCL2L11, SOX9, BAP1, KMT2D, SMAD2, TBX3, ERG, FGF19, DDR2, CD79A, DNMT3A, CCN6, TENT5C, FGF23, MAP2K4, UBE2H, TNFAIP3, ZNF703, MDM4, RAD21, RPL5, MYCN, H3C8, FANCG, CDKN2B, BORCS8, ERBB2, TNFRSF14, CDKN1A, F5, SETD2, MSH2, ATR, FANCC, PIK3R1, ARHGAP35, ASXL1, CTCF, NKX2-1, NCOA3, SRSF2, FGF10, H3C1, CDC73, FANCL, AKT1, POLQ, TBL1XR1, RET, CEBPA, GATA1, STAT4, MDM2, JAK3, PPP2R1A, ATRX, PTPN11, NOTCH2, CBL, NUP93, SOCS1, CDK6, PDK1, MYCL, KCNH2, FZR1, SMO, TERT, RUNX1, H1-2, TSHZ2, AKT2, BRAF, FANCF, MSH6, NF1, PALB2, NTRK2, KDM5C, ERBB4, PBRM1, KDM6A, SMARCA4, AJUBA, MEF2B, PTEN, SMARCB1, B4GALT3, FLT1, FOXA2, MAP2K2, AXL, DNMT1, NOTCH1, FANCA, VHL, IDH2, CCND1, NFKBIA, RAD50, USP9X, MECOM, SMOX, SF3B1, CSF1R, FANCD2, MRPL36, KMT2B, CDK12, NSD1, MEN1, CRLF2, HRAS, PIK3R2, NFE2L2, FUBP1, SUFU, JUN, H3C3, CIC, EPHA3, BCOR, GNA13, BRCA2, PRDM1, U2AF1, STAG2, AXIN1, EMSY, MAGI1, SOX17, ARAF, GNAS, SPOP, PIK3CG, CDK4, SETBP1, SMAD4, KDM5A, FOXA1, CTNNB1, DEPDC5, EPHB6, ROS1, STK11, FGFR1, LIFR, AXIN2, APC, FOXL2, ACVR2A, CBFB, SKP2, MAPK8IP1, PTCH1, FIP1L1, ACVR1B, FGF3, GATA3, BTK, RNF2, H3C4, HGF, MAP3K1, CHEK2, DAXX, ERCC2, DPYD, SMC3, AMER1, PIK3CA, TSHR, TSC1, SPEN, MTOR, KRAS, GSK3B, BRCA1, TGFBR2
